Gene lists read by software from the paper's tables and supplementary files (Rummagene). Names were converted to human gene symbols, whatever the organism studied; row order is not kept.

Genes (5): CX3CR1, IL6, MMP9, PTGS2, TERT
Column: ijn-15-3937.nxml--Gene
Caption: Green PCR Master Mix. Specific primers were synthesized by Shanghai Shenggong Biotechnology (Shanghai, China) (**Table 1**)  Quantitative Real-Time PCR Primer SequenceIL-1βIL-6MMP-9COX-2CX3CR1TERTβ-Actin

Paper: PMC7280064
